Paper: PMC12697791
Source: Rummagene, which extracts columns of genes from supplementary tables. Genes are given as human symbols even where the study used another organism, and not in the table's order.

Column: ADVS-12-e14595-s002.pdf-9-S13
Genes (6): RPS18, RPS20, RPS19, RPS15, RPS17, RPS16
